Gene lists read by software from the paper's tables and supplementary files (Rummagene). Names were converted to human gene symbols, whatever the organism studied; row order is not kept.

Genes (9): ACHE, ADH1C, BIRC5, CDC25C, COL1A1, EPHB2, GAPDH, GSTM2, NUF2
Column: SupplementaryFile1.docx-5-Gene_name

Genes (8): ACHE, ADH1C, BIRC5, CDC25C, COL1A1, EPHB2, GSTM2, NUF2
Column: SupplementaryFile1.docx-6-id; SupplementaryFile1.docx-7-Unnamed_0

Genes (95): ABCC1, ABCG2, ACHE, ADH1B, ADH1C, ADIPOQ, ADRB1, ADRB2, AKR1C1, AKR1C3, ALOX12, ALOX5, AR, BIRC5, CA2, CAT, CAV1, CCL2, CCNA2, CCNB1, CD163, CD36, CD40LG, CDC25C, CDK1, CDK4, CHEK1, CHEK2, CHRM1, CHRM2, CHRM3, CHRNA2, COL1A1, CXCL10, CXCL2, CYP1A1, CYP1A2, E2F1, E2F2, EGF, EGFR, EPHB2, FOS, GSR, GSTM1, GSTM2, HSPB1, HTR3A, ICAM1, IGFBP3, IL1A, IL1B, IL2, IL6, JUN, KCNH2, KDR, LBP, LDLR, LTA4H, LYZ, MAOA, MMP1, MMP3, MMP7, MMP9, MPO, NFATC1, NFKBIA, NOS2, NQO1, NR1I2, NR3C2, NUF2, ODC1, OLR1, PARP1, PGR, PLAT, PLAU, PON1, PPARG, PRKCB, PRSS1, PYGM, RUNX1T1, RUNX2, SELE, SLC6A3, SLPI, SPP1, THBD, TOP2A, UGT1A1, XDH
Column: SupplementaryFile2.xlsx-Supplementary_Table_1-Unnamed_0

Paper: PMC13724363
